Paper: PMC7464545
Gene lists read by software from the paper's tables and supplementary files (Rummagene). Names were converted to human gene symbols, whatever the organism studied; row order is not kept.

Column: jcm-09-02524.nxml--GENE
Caption: APE, or both (Figure 1), were evaluated. Results of genetic evaluation are presented in **Table 1**  Remarkable identified genetic variants: Pathogenic (P), likely pathogenic (LP) variants, or variants of uncertain significance (VUS), classified according to American College of Medical Genetics and Genomics (ACMG) [37], in our LVNC cohortLMNAMYBPC3MYH7FLNCTTNACTN2MYH6RBM20
Genes (8): ACTN2, FLNC, LMNA, MYBPC3, MYH6, MYH7, RBM20, TTN
